Paper: PMC10960013
Source: Rummagene, which extracts columns of genes from supplementary tables. Genes are given as human symbols even where the study used another organism, and not in the table's order.

Column: 41467_2024_46778_MOESM10_ESM.xlsx-Primers_qPCR-Target
Genes (32): BRD4, CD74, CD80, CD83, CD86, CEACAM1, CEACAM3, CLEC12A, CLEC2D, COL1A1, CTLA4, GUSB, HLA-A, HLA-B, HLA-C, HLA-E, HLA-F, HLA-G, IFNG, KIR2DL1, KIR2DL3, KIR2DL4, KIR3DL3, KLRG1, KLRK1, LAG3, PDCD1LG2, PVR, RAD51, RUNX2, SMAD3, TIGIT

Column: 41467_2024_46778_MOESM12_ESM.xlsx-Suppl_Fig_6-Unnamed_1
Genes (23): ACTB, CD274, CD276, CD74, CD80, CD83, CD86, CEACAM1, CEACAM3, CLEC12A, CLEC2D, COL1A1, CTLA4, EIF4A2, HAVCR2, KIR2DL1, KIR2DL3, KIR2DL4, KIR3DL3, KLRG1, LAG3, MYC, TIGIT
